Paper: PMC7033425
Gene lists read by software from the paper's tables and supplementary files (Rummagene). Names were converted to human gene symbols, whatever the organism studied; row order is not kept.

Column: fbioe-08-00081.nxml--Gene_symbol
Caption: 12 target genes, CDKN1C alteration in AML was shown to be the most significant (**Table 1**)  Differential expression of the identified 12 potential target genes in the TCGA-AML datasetCDKN1CNRKMYLIPPOGZFOSARHGEF7CREBZFFAM214AADAM22CD4HMBOX1RFX7
Genes (12): HMBOX1, ATOSA, CD4, FOS, ARHGEF7, RFX7, CDKN1C, CREBZF, ADAM22, POGZ, NRK, MYLIP
